Paper: PMC8945881
Gene lists read by software from the paper's tables and supplementary files (Rummagene). Names were converted to human gene symbols, whatever the organism studied; row order is not kept.

Column: biomedicines-10-00724.nxml--Gene_Name; biomedicines-10-00724.nxml--Ensembl_ID
Caption: In contrast, the others are emerging genetic markers for different stress conditions, including exercise (**Table 4**)  Contrasting identified biomarkers to experimentally and manually curated evidenceCTsHFETFRCB2MSLC11A2FTH1HEPHSLC40A1CPHAMPCYBRD1
Genes (16): CD163, CP, CYBRD1, FTH1, FTL, HAMP, HEPH, HMOX1, IREB2, PCBP2, SCARA5, SLC11A2, SLC40A1, SLC46A1, TF, TFRC

Column: biomedicines-10-00724.nxml--Protein_Name; biomedicines-10-00724.nxml--Protein
Genes (10): B2M, CP, CYBRD1, FTH1, HAMP, HEPH, HFE, SLC11A2, SLC40A1, TFRC
